Paper: PMC11532887
Source: Rummagene, which extracts columns of genes from supplementary tables. Genes are given as human symbols even where the study used another organism, and not in the table's order.

Column: CAM4-13-e70370.nxml-TABLE_1-Code; CAM4-13-e70370-s001.docx-1-Unnamed_0; CAM4-13-e70370-s001.docx-2-Unnamed_0; CAM4-13-e70370-s001.docx-3-Node; CAM4-13-e70370-s001.docx-4-Node
Genes (19): FAU, HTR1E, PSMD1, RPS13, RPS15, RPS16, RPS17, RPS18, RPS19, RPS20, RPS21, RPS23, RPS24, RPS25, RPS26, RPS27, RPS28, RPS29, RPS5
